Paper: PMC11286954
Source: Rummagene, which extracts columns of genes from supplementary tables. Genes are given as human symbols even where the study used another organism, and not in the table's order.

Column: 41420_2024_Article_2111.nxml--Target
Genes (13): BRCC3, COPS5, FBXO8, OTUB1, OTUB2, OTUD6B, PSMD14, SENP2, STAMBP, UBL4A, UBL5, UCHL1, UCHL3

Column: 41420_2024_Article_2111.nxml--Target_1
Genes (10): UCHL5, UCK2, UEVLD, USP1, USP10, USP14, USP15, USP18, USP39, USP5

Column: 41420_2024_2111_MOESM4_ESM.xlsx-Supplementary_Table_2-Unnamed_5
Genes (55): ACACA, ANK3, ARPC1A, ATP5F1C, CADPS2, CDK11B, CDK5RAP2, CEP295, CERS2, CHD1, CHD2, CHERP, CMSS1, DDX50, DHX36, ECHS1, EHD2, EIF3F, EXOSC2, FAM120A, FAM120C, HELZ2, HNRNPC, HNRNPCL3, HSPH1, IRS1, KIF15, LAS1L, MTA2, NOP58, PDE4DIP, PEG10, PNKP, PNPLA7, PRKAR1A, PRKAR1B, PRPS2, PRRC2C, PYCR3, RAB11A, RIPK2, RSRC2, SF1, SF3A1, SF3B1, SHTN1, SLC25A11, STT3B, THEM6, TOR1AIP1, TRIP4, TRIP6, TSTD2, UBASH3B, USP9X
